Gene lists read by software from the paper's tables and supplementary files (Rummagene). Names were converted to human gene symbols, whatever the organism studied; row order is not kept.

Genes (42): ACTR3C, ADM2, ALYREF, ATP6V1B2, BAIAP2, BCAR1, BHLHE40, BHLHE41, BIRC7, CAMKK1, CDK4, CHN2, CPEB1, CPVL, CREB3L1, CUTA, DNAAF5, EIF4B, GDF15, HNRNPF, ID1, INHBE, ITPR1, KCP, KIFC3, MET, METTL8, MIOX, MYEOV, NEU1, PATL1, PLCD3, PRKAG2, PRODH, RAB32, RAB3IL1, RALGDS, RHEB, SLC25A13, SORBS3, VAC14, WWC1
Column: 41467_2024_45280_MOESM1_ESM.pdf-7-Gene_symbol

Genes (9): ABCC3, ACBD4, GAPDH, HES1, KRT80, NKAIN4, S100A2, TRIP6, WBP2
Column: 41467_2024_45280_MOESM1_ESM.pdf-8-MAFG

Paper: PMC10850509
